Source: Rummagene, which extracts columns of genes from supplementary tables. Genes are given as human symbols even where the study used another organism, and not in the table's order.

Genes (47): ACTG1, ATM, BRAF, CARD11, CCND1, CDKN1B, CDKN2A, CDKN2C, CRBN, CUL4B, CXCR4, CYLD, DIS3, EGFR, EGR1, FGFR3, GRB2, IDH1, IFT54, IKZF3, IL6, IL6R, IL6ST, IRF4, JAK2, KDM6A, KRAS, MAFB, MAX, MYC, NR3C1, NRAS, PRDM1, PTPN11, RASA2, RB1, RIPK1, RIPK4, SHC1, SP140, STAT3, TENT5C, TLR4, TNFRSF21, TP53, TRAF2, TRAF3
Column: bcj20161x2.docx-0-Gene; bcj20161x2.docx-1-Gene; bcj20161x2.docx-2-Gene
Caption: Click here for additional data file

Paper: PMC4771964
